Gene lists read by software from the paper's tables and supplementary files (Rummagene). Names were converted to human gene symbols, whatever the organism studied; row order is not kept.

Genes (7): CNOT1 CNOT10 CNOT11 CNOT2 CNOT3 CNOT4 PARN
Column: media-2.xlsx-Deadenylases-Factor
Caption: at least one timepoint. In the unfertilized egg, 11,853 genes are expressed ≥1 TPM (**Supplementary Table 2**)

Genes (8): CNOT1 CNOT10 CNOT11 CNOT2 CNOT3 CNOT4 CNOT6 CNOT7
Column: media-2.xlsx-Deadenylases-Pannzer_gene_name
Caption: at least one timepoint. In the unfertilized egg, 11,853 genes are expressed ≥1 TPM (**Supplementary Table 2**)

Genes (233): AACS ABCB1 ACE ACP5 ADGRD1 ADI1 AIDA ALX1 AMD1 AMDHD2 ANKRD17 ANPEP AQP1 AQP9 ARFGEF1 ARFGEF3 ASAH1 ASNS ATF7IP2 ATR BARD1 BICC1 BLM CA2 CA5B CACNA1H CALB1 CFAP206 CHAC2 CHMP2B CHST13 COL1A1 COQ4 CORO6 CPAMD8 CPD CPEB1 CSRP1 DDOST DDX55 DHRS12 DIO1 DKK3 DMC1 DNAH2 DNAJB1 DNASE1L3 DPEP1 DTL DTYMK EDRF1 ENPP4 ETNK1 ETV1 EXO1 FANCD2 FANCM FAT4 FBN1 FGA FOXA2 FPGS FREM2 FSHR FSTL1 FUCA2 GABBR2 GAL3ST1 GATM GGH GGT1 GLIPR2 GLTP GNAI3 GPX1 GRIN1 HEBP2 HECTD2 HEXB HHEX HHIPL1 HLF HMCN1 HMCN2 HPCA HPCAL4 HUNK HVCN1 HYAL1 IVD KCNC4 KCND2 KIF14 KIF26A KLF5 KLKB1 KSR1 KY LAMC3 LAMTOR2 LEO1 LMLN MAP3K12 MAP3K2 MAPKAPK2 MCM9 MEAF6 MEOX2 MEP1B METTL18 MFSD12 MFSD6 MIOX MMP16 MORC3 MORN1 MPPED1 MRAS MTMR12 MYCN MYLK2 NAA30 NADSYN1 NAT10 NEK2 NEK5 NEK6 NFXL1 NID2 NOL4L NOS2 NR2E3 NT5E NUDT1 OTOF OXT P4HTM PACRG PAK1 PAPLN PARP4 PCSK1 PCTP PFAS PGM2 PKD2 PLA2G3 PLAU PM20D2 POFUT1 POLB POMGNT1 PPIC PPP4C PRDM13 PRDM14 PROC PROCA1 PRPF6 PTCHD3 PTF1A PTS PXDN RAB5B RAD51B RASGRF1 RBX1 RERGL REXO1 RFX4 RFX6 RHCG RIT2 RNF121 RNF38 RPS13 RTEL1 SELENBP1 SERPINB1 SIAE SIX6 SLC17A5 SLC19A2 SLC24A5 SLC27A4 SLC32A1 SLC34A2 SLC39A10 SLC46A1 SLC52A3 SLC5A11 SLC9A9 SLCO2A1 SMARCAL1 SORD SOX15 SP5 SPDYC SRP68 SRRD SVEP1 SYN2 SYT15 TAF15 TAF3 TAF8 TASP1 TBC1D31 TBX19 THBS2 TKT TMEM184B TMEM86A TRAF5 TRAPPC12 TRIB2 TRIM67 TRIM71 TRPM2 TTC28 TUBGCP4 TXNDC12 UBA1 UBR4 UNC5A UNC93A VPS33A WDR86 ZCCHC24 ZCWPW1 ZGRF1 ZNF354A ZNFX1
Column: media-6.xlsx-Stage_specific_genes-pannzer_gene_name
Caption: peak in the blastula/gastrula are no longer strongly expressed at 24 h.p.f. (Fig 4A, **Supplementary Table 6**)

Genes (13): ETV1 FOXA2 HHEX HLF KLF5 MEOX2 MYCN NFXL1 NR2E3 PTF1A RFX4 RFX6 SP5
Column: media-6.xlsx-Later_stage_TFs-pannzer_gene_name
Caption: peak in the blastula/gastrula are no longer strongly expressed at 24 h.p.f. (Fig 4A, **Supplementary Table 6**)

Genes (20): ALDH4A1 AOC3 BLM CPAMD8 DUSP7 GNL2 HERC1 HMCN1 MSH4 NID2 PKD2 PLAU PROC RPS13 SENP7 SLC29A1 TOP3A TRANK1 UNC5A ZNF354A
Column: media-3.xlsx-Hsym_anno_2-4h-pannzer_gene_name
Caption: cell blastula, when we first see subtle activation of 20 genes (Fig 1A, top, **Supplementary Table 3**)

Paper: PMC10197650
